Paper: PMC4329414
Gene lists read by software from the paper's tables and supplementary files (Rummagene). Names were converted to human gene symbols, whatever the organism studied; row order is not kept.

Column: etc0034-0291.nxml--Gene
Caption: Primer sequences used are shown in Table**1**  Primer sets usedVTGGKFASNFBPaseAMHCYP3A4CYP11APXRCYP17StARCYP19A3β-HSD
Genes (7): AMH, CYP11A1, CYP17A1, CYP3A4, FASN, GK, NR1I2
